Gene lists read by software from the paper's tables and supplementary files (Rummagene). Names were converted to human gene symbols, whatever the organism studied; row order is not kept.

Genes (8): CYP11A1 GAPDH MAOB NR5A1 SLC18A2 SLC6A4 STAR TPH2
Column: Table_5.docx-0-Genes
Caption: effect of photoperiod on steroid metabolism in the testis was studied (Supplementary Tables 4, **5**)  Click here for additional data file

Paper: PMC8993408
